Paper: PMC5830448
Source: Rummagene, which extracts columns of genes from supplementary tables. Genes are given as human symbols even where the study used another organism, and not in the table's order.

Column: 41467_2018_Article_3058.nxml--UCSC_reference_gene
Caption: ‘peak’ of the methylation variable distribution, the results were consistent and more significant (Table **3**)  Associations between heritable DNA methylation marks (associated with breast cancer in 608 multiple-case families) and risk of breast cancer in the general population (Melbourne Collaborative Cohort Study), M-values categorised into 2 or 3 groups according to observed bimodal or trimodal 610 distribution (i.e., peaks)VTRNA2-1 (MIR886)MMP27DUSP22UnannotatedANO10unannotatedCLGNZZEF1GREB1PNKDXYLT1C7orf50TMC3PPP2R5CRASA3IL10RB
Genes (13): ANO10, CHLSN, CLGN, DUSP22, GREB1, IL10RB, MMP27, PNKD, PPP2R5C, RASA3, TMC3, XYLT1, ZZEF1
